Source: Rummagene, which extracts columns of genes from supplementary tables. Genes are given as human symbols even where the study used another organism, and not in the table's order.

Genes (50): AP1S2, SLC16A7, H3C2, RMDN1, RRM2, FBXO5, PCNA, ITGB1BP1, TAP1, CSNK1G1, SLCO4C1, MIF, GABARAPL2, KCNN3, OXCT1, PRCC, MKI67, CDIN1, CCND2, COX4I1, DPM3, POLE2, UBE2T, ATP2B4, ADAMTS1, C1orf21, UCHL1, MYBL1, NSD2, MYC, FCRL2, HMGN5, CDK1, CENPW, ETFB, PNP, FCRLA, BEX3, ACSM3, PKP2, WEE1, PLAG1, SNRPD3, GABRB2, ENPP2, GGH, INSIG2, ITM2A, MRPS14, ALDH1L2
Column: Table1.DOCX-0-Supplementary_Table_1_Details_specific_to_the_top_50_upregulated_genes_1
Caption: Click here for additional data file

Genes (46): NCOA3, SET, ZNF841, PRSS3, LGALS16, ARHGEF38, OR1D4, GOLGA8G, SNX31, OR7E24, AGR2, RGS1, ERC2, UBA7, CUL4A, PIP5K1B, CD79A, OR1S2, OR52N5, NR4A1, QPCT, OR2M3, MLLT3, TMEM123, GOLGA8N, SAMD4B, TMEM217, SLC38A9, CCDC80, RNASEK, PDE4B, EGR1, CHMP7, MOXD1, CDC42EP3, OR9G1, DOCK10, OR51L1, MEF2A, TLR10, CYRIA, ADAMTS16, GNG2, DRC4, ATP10B, OR4F6
Column: Table1.DOCX-1-Supplementary_Table_2_Details_specific_to_the_top_50_downregulated_genes_1
Caption: Click here for additional data file

Paper: PMC8262241
